Gene lists read by software from the paper's tables and supplementary files (Rummagene). Names were converted to human gene symbols, whatever the organism studied; row order is not kept.

Genes (89): SHH, TERT, HTR2C, TREH, NADK, ITGA3, WEE1, RARS1, HAO1, PDE7A, ODC1, SSTR4, GLRA3, SSTR2, FN1, SLC25A20, ESR1, PHKG2, MMP9, VEGFA, GART, CAPN1, MGMT, NOD2, ERCC5, CACNA1I, CHRNA7, GCG, GGH, FABP5, HEXA, TRPM2, SSTR5, AMY2A, DDO, HIF1A, ABCG2, PPARD, SLC16A3, CHEK2, PABPC1, PPM1A, PYGB, FGF2, PIP4K2C, ABL1, DAPK3, ADORA2A, CDC25B, AKR1B1, TK1, BLK, PPARA, CHRNB3, HRAS, CAD, SLC22A4, GLRA2, GAPDH, NRP1, CTSB, HTR2B, GSK3B, XPO1, LIG1, RET, CHRM2, KIT, LGALS3, PDE10A, FGF1, FFAR1, GRM5, GRIN2A, PLK4, CHRNA10, QDPR, CCNT1, SLC25A29, PTGFR, CD38, SSTR3, VCP, SSTR1, PDE9A, RXRA, HEXB, AKR1B10, GLRA1
Column: 7863435.f1.docx-1-Targets
Caption: Figure S1: chemical structures of the compounds identified by comparison with reference substances. Table S1: characterization of chemical constituents from QZC by comparison with the reference substances. Table S2: 1002 targets corresponding to the 61 index compounds in QZC. Table S3: 173 targets related to rheumatoid arthritis  Click here for additional data file

Genes (88): DYRK1A, GNPAT, RAF1, RPS6KA4, ACHE, BCL2, PDGFRB, P4HTM, SOAT1, ICAM1, ALK, PLG, CLK1, GRM4, MAP3K5, MAPK10, CTNNB1, PHF8, KDM2A, CTSL, SLC13A5, KCNJ15, MYLK2, ENGASE, DTYMK, PDE1C, ERBB4, NOS2, SOAT2, TPMT, PTP4A2, PLA2G2D, SLC6A4, KMO, PDE11A, HTR1B, CHRNB2, GRM6, HSP90B1, CDC45, KCNJ11, CPT2, EGLN1, CHRNE, IKBKB, ESRRG, HDAC10, PDE1A, TUBB3, EIF4H, REN, GRM8, PDE2A, CCNA2, DUSP3, PTP4A1, GRIN2C, NEU4, LANCL2, CHRNA1, RARB, RARG, ECE1, EPHX1, AMPD3, PGD, ENPEP, HTR6, GSTK1, CSNK1D, GRM2, DYRK1B, CTSK, PRKD1, HCK, AHR, CACNA2D1, EPHB4, IRAK4, RPS6KA3, PTK2, IRAK1, NMUR2, NAALAD2, SLCO1B3, SMPD2, GRM3, KCNMA1
Column: 7863435.f1.docx-1-Targets_1

Genes (88): PDYN, ALDH2, MIF, MCL1, SLC37A4, PON1, CHRM1, PTPN1, TNKS, SERPINA6, CD81, PRKCI, TYK2, GABBR2, SHBG, PIK3CG, ADA, CASP1, SLC6A12, PYGM, ST3GAL3, PTPN2, SLC29A1, MMP1, NR3C1, GRIK2, GRM1, TYMP, ACLY, ELANE, PIK3CD, BCL2L1, NTSR2, CA12, GAA, ALPL, H1-0, TAAR1, TXN2, ADAMTS5, DAO, CTSC, CASR, GRIK1, PDE3A, NTSR1, AGL, PTGS2, F7, TACR2, NEK6, CASP2, PRKCH, SI, TXN, CYP19A1, FDPS, CA6, CYP51A1, PREP, RRM1, NR1H3, ACE, IDO1, HK2, IL6, KCNK2, PEPD, LAP3, GBA1, AMPD2, GBA2, EPHX2, CA7, ANPEP, PTGES, G6PD, CA14, CNR1, PIK3CB, HPSE, TBXA2R, MTAP, KDR, LGALS4, MAG, SLC1A2, GSTA1
Column: 7863435.f1.docx-1-Targets_2

Genes (89): MPO, PRKCA, ESRRA, TP53, PYGL, EGFR, PTGIR, ASNS, GPR35, PPARG, ESR2, LYN, FLT4, CA5B, EIF4A1, MB, SLC28A3, FGR, PDE1B, NPC1L1, TPSAB1, PTGS1, TAS2R31, PLA2G1B, KDM5C, ACP1, GLO1, SMYD2, LGALS7, ADCY1, ITGB2, HSD17B7, PTP4A3, ACVRL1, GGPS1, ADK, AVPR2, GPR55, INMT, PRMT1, ATP2A1, PIM3, PPP1CA, SLC1A1, CHEK1, PPP5C, GPR17, FABP1, MAP3K8, HSP90AA1, CARM1, POLD1, LGALS8, TRPM8, CYP1A2, CYP17A1, TRPV1, EHMT1, PTPN11, MMP8, CPA1, APP, EZH1, MAP2K1, RNPEP, HK1, SUV39H1, CHRM3, KMT2A, EZH2, GSR, CYP1A1, SETDB1, DNMT3B, PTPRF, MAOA, PLK1, HSPA1A, RNASEH1, CA9, POLK, PIK3R1, MPG, EHMT2, ABCC1, LGALS9, KDM4B, TDP1, IGF2R
Column: 7863435.f1.docx-1-Targets_3

Genes (91): FEN1, P2RY4, FUT7, CTRB1, PTGER4, OPRD1, PLA2G4B, AR, ATP6AP1, ALB, MAP3K7, POLG, SF3B3, ALOX15, AXL, PFKFB3, YARS1, SLC22A5, NFKB1, GANAB, GSTM1, SLC6A3, HSD11B2, TDO2, HSD17B2, PTPRA, SLC5A1, PTGER1, ERBB2, COMT, CMA1, CLK2, PTPRB, CD22, P2RY2, HTR1F, CHRM4, ABAT, ALDH5A1, HDAC8, FYN, PGR, GRIN2D, DAPK1, ADRB1, GPR84, GRIK3, NAT1, BRPF1, SLCO1B1, SRD5A2, BRAF, XPNPEP2, CRAT, NUAK1, BCL2L2, IARS1, DNM1, P2RY6, NAMPT, CPB2, CAMK2B, CROT, SLC10A2, FUT4, GRIN1, DBH, RORC, MMP3, GPBAR1, TYR, PGF, PDE4D, POLB, PDE5A, CTSG, CPN1, ABCB1, CXCR1, NTRK2, MAPK3, STAT1, CBR1, AKR1C2, SLC6A2, SNCA, PSMB5, SLC5A2, XPNPEP1, FPR2, CTSA
Column: 7863435.f1.docx-1-Targets_4

Genes (87): ITGA4, PPP2CA, NGFR, EPHA2, ATIC, SELL, HTR3A, HTR1D, MST1R, ARG1, APEX1, KDM4D, RGS4, DNM2, AMY1A, ADRB3, PIN1, FGFR1, PTPRC, UBA2, PGK1, NR1I3, MAPK9, KCNQ1, FABP4, CAPN2, HTR2A, FABP3, CYP26B1, NR3C2, SELP, HDAC6, MAP3K9, BAZ2B, CACNA1G, AMD1, STS, TLR4, CES2, MAPT, MTNR1A, NOS1, PLA2G4A, MAPK11, MMP16, HASPIN, HDAC3, AHCY, GRK6, KISS1R, RARA, HSD17B1, FANCF, BTK, HSD11B1, NPBWR1, CA13, HDAC1, HDAC4, MYLK, NQO2, PIM1, KDM4C, SLC2A1, AKR1A1, KDM4E, PTPN6, PDE4C, GLB1, XIAP, KCNA5, HCRTR2, FAP, CCR3, BAZ2A, TOP2A, KLK2, PRKCG, NOS3, NPY5R, HTR4, CDK6, AKR1C4, KLK1, CHRNB4, ADRA1A, FASN
Column: 7863435.f1.docx-1-Targets_5

Genes (86): MAN2A1, HSP90AB1, PTGDR2, GRK2, LSS, HSF1, KIF20A, CDK1, IGF1R, MAP4K4, APH1B, CES1, RASGRP3, FFAR4, DPP7, PLCG1, SLC9A1, HCAR2, DNMT1, MMP14, AGTR2, EDNRA, PRMT8, FUCA2, P2RX3, FTO, PRKCB, MDM2, DPEP1, IGFBP5, MAP2, CYP3A4, MAOB, PRMT6, HSD17B3, OPRL1, ERAP2, MLX, ERN1, MAN1B1, CDC25C, TOP1, CAMK2D, MMP2, GANC, PRKDC, EIF2AK3, KDM4A, JUN, AKT1, HRH2, CYP2C19, CYP24A1, TYRO3, BDKRB1, GRK5, F3, DRD1, CYP2C9, KDM6B, STK3, CTBP2, GCK, NFE2L2, CYP26A1, ERAP1, STAT3, PLA2G2A, ZAP70, CCNB2, NQO1, AGTR1, MECP2, LCK, PIM2, LNPEP, HTR7, TEK, SLC18A3, DPP9, NTRK1, NR1H4, BIRC2, FABP2, RELA, FDFT1
Column: 7863435.f1.docx-1-Targets_6

Genes (83): GCGR, TTL, PRMT3, BACE2, SLC22A12, OGFRL1, PSEN1, CHRM5, PTPA, ADRA1D, VAV1, PKN1, DPP8, ADRA2A, PNMT, LTA4H, MMP13, UGT2B7, FNTA, ADORA1, TRPA1, CSNK2A1, CDC25A, SRD5A1, HRH4, F9, KCNH2, TRPV4, THRB, ROCK2, LTB4R, SCN5A, CDK4, CYP2D6, TYMS, TRPV3, HSPA8, PRSS1, ACE2, HSPA5, GHSR, PCSK7, EPHB3, ALOX5AP, TUBB1, MMP7, FADS1, VDR, PRSS3, GPR34, NEK2, MET, GRK3, SLC18A2, LGALS1, TSPO, GLA, CA2, SLC6A9, SPHK1, IMPDH1, IGFBP3, SPHK2, CDK7, PTK2B, CRHR1, METAP2, LIPC, PLA2G10, PRKACA, F10, INSR, PNP, SLC8B1, MKNK2, SYK, PKM, FAAH, DOT1L, PTGES2, MKNK1, MAN2B1, MAP3K14
Column: 7863435.f1.docx-1-Targets_7

Genes (85): ADRB2, BRD4, F7, MTOR, DDOST, GRIA2, HTT, ATR, BDKRB2, CA1, ITGAV, PDPK1, DYRK2, LRRK2, MAPK8, ADRA1B, CPT1B, FKBP1A, LIPG, CHUK, CHRNA4, CASP3, MCHR1, P2RX7, BRDT, AURKA, ATM, ALOX5, CCND1, ITGA5, OPRK1, LIMK1, P2RY10, AKR1C3, QPCT, CPT1A, KCNJ14, CA4, DNMT3A, CHRNA3, MMP10, CCND2, SRC, CCKBR, HPGDS, PARP2, TMPRSS15, FNTB, CXCR2, ADORA2B, HTR5A, EPAS1, F11, CCR1, PARP1, ADORA3, PDE8B, RASGRP1, LIPE, NUDT1, ITGB1, MANBA, FKBP4, NMT1, TARS1, KDM3A, HMOX1, CCNH, ADAMTS4, GRIA1, BRD2, HMGCR, GRIN2B, ITGA2B, TBXAS1, JAK2, SLC6A1, HRH1, SLC47A2, CCR9, FLT3, CNR2, AKR1C1, PRKAA2, PTPN22
Column: 7863435.f1.docx-1-Targets_8

Genes (84): SIGMAR1, DRD4, FLT1, SERPINE1, MDH1, ICAM1, CYP11B2, KAT2B, SPTLC2, SCN9A, JAK3, PRKCD, HIPK4, PRKCQ, SBK1, PTGER2, NPY1R, HLA-A, P2RY12, CCNE1, FBP1, DGAT1, PPM1B, CFD, EBP, USP13, NOX4, GABRA5, MGLL, SIRT1, PPP2R5A, TMPRSS11D, HRH3, MLNR, GABRB2, GRB2, KDM5B, ADRA2B, GABBR1, CLK4, MTNR1B, TLR9, CASP7, TNKS2, SELE, PTAFR, USP10, GLI1, SPTLC1, UGCG, IL1B, JAK1, DRD5, CA5A, S1PR3, RPS6KB1, PRKCE, MAPK14, PDE4B, PIK3CA, GLS, S1PR1, WNT3A, HPGD, ROCK1, NOTUM, TNNI3, CYP11B1, CTSD, LDHB, SCD, FOLH1, EP300, CA3, PPP1CC, F2, LDHA, DHFR, ST14, PRKCZ, MDH2, CSF1R, C3AR1, CASP8
Column: 7863435.f1.docx-1-Targets_9

Genes (86): FUCA1, CREBBP, CTSS, CASP6, SIRT2, STK17A, TUBAL3, CDK5, TMIGD3, SLC5A4, TTR, CCNB1, CDA, KDM1A, CHRFAM7A, GLUL, DPP4, CLK3, HNF4A, TOP2B, CHRNA9, CYP1B1, ADRA2C, SLC16A1, GRK1, NEU2, PDCD4, ITGAL, HTR1A, KCNN4, GABRB3, P2RY1, KCNK6, IMPDH2, SQLE, FPGS, ALOX12, BCHE, SETD7, SLC28A2, PDE4A, KCNJ1, RORA, CHRNB1, ATP1A2, OGA, HPRT1, ITGB6, SLC22A6, MMP12, GP9, DRD3, MME, ENPP2, GABRG2, CHRND, OPRM1, BACE1, CFTR, CDK2, PTGDR, CDK1, NEU3, POLA1, APH1A, NCSTN, ADAM17, CHRNA5, DRD2, MGAM, GABRA1, KCNJ10, TNF, CHRNA6, UPP1, MAPK1, KCNA3, ATP1A1, CHRNA2, IL2, CDC7, HDAC2, PTGER3, CTSE, ITGB3, TKT
Column: 7863435.f1.docx-1-Targets_10

Genes (25): ARG1, ADRA2A, AKR1A1, ALB, ADAMTS4, ALPL, ALOX5, ADRA2B, ATM, ADRA2C, ALOX15, ADAM17, ATIC, ALOX12, ACLY, ADRB2, BRD2, BLK, ADORA2A, CAMK2D, ACHE, C3AR1, CA2, ABCB1, ADA
Column: 7863435.f1.docx-2-Targets

Genes (25): ELANE, CXCR1, CTSG, CDA, FABP4, EHMT2, CFD, CYP19A1, CHEK2, F10, DNM1, CASP3, DRD2, EPHX2, DPP4, CTSC, CTSB, FDPS, CDK6, CCR1, EPAS1, CXCR2, CCR9, DHFR, CYP1A2
Column: 7863435.f1.docx-2-Targets_1

Genes (24): HLA-A, GLUL, FKBP1A, HMOX1, HMGCR, HSP90B1, FGF2, FLT3, GABRB3, HPRT1, GSR, HDAC1, HIF1A, HRH2, HCK, GRIN2A, FPR2, FLT1, HDAC2, FN1, FPGS, GABRA1, HEXA, GABRA5
Column: 7863435.f1.docx-2-Targets_2

Genes (25): MCL1, IMPDH1, LRRK2, LDHB, ICAM1, JAK3, JAK2, HSPA8, JAK1, KCNJ15, MGLL, MAP4K4, IL6, LAP3, HTR2A, MAPK3, ITGB2, MDM2, IL1B, LGALS1, IL2, IKBKB, KIT, IGFBP5, MIF
Column: 7863435.f1.docx-2-Targets_3

Genes (25): MMP1, OPRM1, NTRK2, MMP14, MPO, MTAP, PGK1, MMP3, OPRL1, NTRK1, NR1H3, PGF, NGFR, MMP9, MME, NRP1, NAMPT, NR3C1, MTOR, MMP13, PARP1, OPRD1, NFKB1, MMP2, OPRK1
Column: 7863435.f1.docx-2-Targets_4

Genes (25): PREP, RORC, PTGS1, PTGES, PTGER3, PTPRC, PPARG, PTGS2, SELE, POLD1, PTGER2, PRMT3, POLB, PTPN1, PON1, PIK3CG, PTK2B, PLA2G2A, S1PR1, POLA1, PGR, PTGER1, PIN1, PTPN22, PTGER4
Column: 7863435.f1.docx-2-Targets_5

Genes (22): SLC6A2, TNF, TLR9, SRC, VEGFA, SLC22A4, STAT1, VDR, SLC6A4, SNCA, TSPO, TYMS, SQLE, SYK, SPHK1, TLR4, SLC1A2, STAT3, XIAP, TP53, TYK2, TXN
Column: 7863435.f1.docx-2-Targets_6

Paper: PMC9750772
